Paper: PMC9699771
Gene lists read by software from the paper's tables and supplementary files (Rummagene). Names were converted to human gene symbols, whatever the organism studied; row order is not kept.

Column: CIN2022-4656846.nxml--Feature_ID
Caption: the given product review that has been written by the reviewer. As shown in **Table 4**  List of features extracted from the Amazon dataset with their average and weightF1F2F3F4F5F6F7F8
Genes (6): ATP5PF F2 F3 F5 F7 F8
